Paper: PMC13812759
Gene lists read by software from the paper's tables and supplementary files (Rummagene). Names were converted to human gene symbols, whatever the organism studied; row order is not kept.

Column: cbm-23-11-1637-s001.pdf-1-MZB1SDC1
Genes (13): LILRA4, C1QA, TPSAB1, CD1C, CD163, CD14, TNF, CXCR2, CLEC9A, TREM2, CXCL9, IL1B, PTPRC

Column: cbm-23-11-1637-s001.pdf-2-Unnamed_4
Genes (16): CXCL8, CCL4L2, NFKBIA, S100A12, FCGR3B, CD274, PTMA, IL1B, CCL4, TMSB10, SELL, HLA-DRA, HLA-DRB1, CIITA, TGFB1, CXCL3
